Paper: PMC10685800
Gene lists read by software from the paper's tables and supplementary files (Rummagene). Names were converted to human gene symbols, whatever the organism studied; row order is not kept.

Column: CB-004-D3CB00096F-s001.xlsx-Sheet1-Target
Genes (13): TLR8 NOD1 TLR7 TLR4 STING1 NLRP1 NOD2 TLR9 TLR3 NLRP3 TLR5 NLRP6 TLR2
